Source: Rummagene, which extracts columns of genes from supplementary tables. Genes are given as human symbols even where the study used another organism, and not in the table's order.

Genes (8): IL6, VEGFA, IL4, IL10, CALCA, IL13, IL2, IL17A
Column: pntd.0002719.s003.docx-0-Supplementary_Table_1_Serum_cytokine_levels_pg_ml_at_48_h_p_i
Caption: association between disease severity and these cytokine levels was observed (Fig. 4 and Supplemental **Table S1**)  Serum cytokine levels at two days post-infection. p<0.05; **p<0.01; ***p<0.001; measured in pg/ml.(DOCX)  Click here for additional data file

Paper: PMC3930508
